Paper: PMC1215502
Gene lists read by software from the paper's tables and supplementary files (Rummagene). Names were converted to human gene symbols, whatever the organism studied; row order is not kept.

Column: 1479-0556-3-6.nxml--Symbol
Caption: showing the highest fluorescence signals in the injected cRNA library were listed in Table **2**  List of the thirty transcripts showing the highest fluorescence signals in MEL02 amplified cRNA libraryRPL23aEEF1A1RPS3ARNASE1PPIARPS23RPL39MLANARPL31COX6CRPL7RPL37ARPS29SPP1CALM2RPS11RPS4XNACARPL23AATP5LK-ALPHA-1NDUFA4RPS27AB2MH2AFZSOX4ATP5ETPT1COX7A2UBB
Genes (29): RPL39, RPL23A, COX7A2, UBB, RPL7, B2M, COX6C, ATP5F1E, RPS29, EEF1A1, RPS3A, RPS23, COXFA4, SOX4, MLANA, SPP1, RPS27A, H2AZ1, ATP5MG, RPS11, TUBA1B, RNASE1, TPT1, NACA, RPL37A, CALM2, RPL31, RPS4X, PPIA
